Paper: PMC9202546
Gene lists read by software from the paper's tables and supplementary files (Rummagene). Names were converted to human gene symbols, whatever the organism studied; row order is not kept.

Column: PRO-31-e4370.nxml--IDP_to_target
Genes (10): BAK1, BAX, BECN1, BID, BMF, CTDP1, HBZ, KMT2A, NCOA3, TCF3
